Paper: PMC5899160
Gene lists read by software from the paper's tables and supplementary files (Rummagene). Names were converted to human gene symbols, whatever the organism studied; row order is not kept.

Column: 41537_2018_49_MOESM1_ESM.docx-2-Gene
Caption: twins. It detected 98.5 somatic SNV candidates on average in each sample (Supplementary Table **S1**)  Supplementary Tables S1 to S8
Genes (7): CDHR3 BMP8A P2RY2 KIF26B ECE1 ABCC9 NAV3
